Paper: PMC7859337
Source: Rummagene, which extracts columns of genes from supplementary tables. Genes are given as human symbols even where the study used another organism, and not in the table's order.

Column: fendo-11-581878.nxml--Gene_Symbol
Caption: network genes. The 10 hub genes with the highest MMC scores are listed in **Table 2**  The hub genes for DEGs in monocytes of LPBMRHOHRHOJRHOBTB2FN1PRF1CFL1KLRD1DOCK1NCR1SLAMF1
Genes (10): CFL1 DOCK1 FN1 KLRD1 NCR1 PRF1 RHOBTB2 RHOH RHOJ SLAMF1
